Paper: PMC6914754
Source: Rummagene, which extracts columns of genes from supplementary tables. Genes are given as human symbols even where the study used another organism, and not in the table's order.

Column: 40200_2019_Article_424.nxml--Gene
Caption: Fifteen of the SNPs were in Hardy Weinberg Equilibrium (HWE) (P > 0.05) (Table **1**)  Genotype distribution of vitamin B12 related SNPs and metabolic disease-related SNPsMTHFRCPS1CUBNCD320TCN2FUT2TCN1FUT6MUTCAP10KCNJ11TCF7L2FTOMC4R
Genes (13): MMUT, TCN1, TCF7L2, MC4R, TCN2, FUT2, CD320, CUBN, FUT6, KCNJ11, FTO, MTHFR, CPS1
